Source: Rummagene, which extracts columns of genes from supplementary tables. Genes are given as human symbols even where the study used another organism, and not in the table's order.

Genes (10): CALCOCO1 ATL3 ATL2 ATL1 RTN3 LNPK TEX264 SEC62 SEC24C RETREG1
Column: physrev.00038.2021.nxml--Type_of_Disease
Caption: shown that some of them are probably the target of viral and bacterial pathogens (**TABLE 2**)  Genes specifically involved in ER-phagy that have been associated with diseasesNeurological disordersATL3ATL1RTN3LCALCOCO1SEC24CLNPKTEX264CancerSEC62TEX2643InfectionsATL2RTN3OthersFAM134B

Paper: PMC9126229
